Paper: PMC2940844
Gene lists read by software from the paper's tables and supplementary files (Rummagene). Names were converted to human gene symbols, whatever the organism studied; row order is not kept.

Column: pone.0012770.s002.xls-Feuil2-Unnamed_1
Caption: 2- Signaling pathways; 3- Metabolism and protein synthesis; 4- Nuclear activity (Fig. 6 and **Table S2**)  Gene functional categorization(0.19 MB XLS)  Click here for additional data file
Genes (442): DYRK1B, CCN1, ARL4C, ATP5MG, KPNB1, HLA-DMA, PCNP, MANEA, CACNA1G, NIN, GOLGA2, DMAC2L, RPL13A, RBM39, RNF7, H2BC5, RPS15, HOXD10, ADAMTS8, DDX52, WWOX, ZFHX2, UXS1, ZFYVE9, ABHD3, CCT3, IPO5, NAPG, ATG14, VCP, SVEP1, DUT, RPL7, ALG9, FIS1, IREB2, CADPS2, LILRA5, PSMF1, IRAG1, PPM1B, VRK3, PSD3, TCEAL1, CTRB1, ZNF518A, SNX18, KLF12, NLGN1, ATP5MC2, PSMA3, TMEM259, TRIB2, OR10C1, RALGPS2, CTBP1, ZBTB11, PTH1R, TRA2A, HLTF, KCNC1, PAK2, VAMP2, PHACTR1, PTAR1, MT1G, BLVRA, SEMA6B, SETD2, CACNG7, CLGN, UBA5, SEC11A, ACTB, APC, GAPDH, S100A6, HNRNPH3, SLC2A12, HNRNPL, GTF2A1, ARHGAP12, GABRD, ATP5MC3, LSM2, MMUT, HSPA4, FYN, PSMA1, MAP2K1, MT1H, LUC7L, SPCS3, ANXA1, IMMT, CAND1, ADPRHL1, PPFIA3, CEP68, LCP1, TTLL1, COX6C, FXR1, PDSS1, SFPQ, GOLGB1, DPYSL5, PAPPA, UBQLN1, RPS17, TTN, RPP14, VPS11, GNAI1, ZNF146, ZHX1, RSF1, TPI1, CXXC1, STRA6, SPAG8, NMD3, DCTN3, HSPA13, EIF3K, PHLDA1, RPS3A, RPS16, SCAF11, MSN, KLF9, ZNF385A, MBNL1, GABRG1, ITSN2, THBD, ATP5F1B, SLC26A9, KCNE1, OTUB1, RAB11FIP1, SMC5, RABGGTB, HSD17B10, PGAP1, MDFIC, DGCR2, TRNAU1AP, FBXO3, ATXN3, ID4, COPB1, POLB, STX8, COX17, RPL19, CAPN15, USP32, SLK, THRA, ARPC5L, HRH4, SBDS, WFIKKN2, RPL36AL, CARD8, MGST1, MRPL39, NCDN, SPAG4, ANTXR2, SEC61B, PPP2R5C, TCP1, ENO3, CDC42BPA, AP2A2, RPL36A, AZI2, MYOCD, WASL, NSFL1C, COBLL1, UQCRC2, RBMS1, EFNA3, MXI1, MRPL3, IRS2, CACNB1, GRM8, CAMKK1, FABP3, EXOSC9, TXN, CNTFR, UQCRB, KDM6B, CHRNA3, SMARCA2, PTK2, ADRB1, CDS2, XRN1, STXBP1, RBM25, MED23, A2M, ZAR1, POLR3E, FUT3, LRRFIP1, ARHGAP23, TAF6, PCDHGA3, POLR2F, CD79B, RABEP1, RPS20, RPL8, MED17, SEC62, SEC22A, STK10, ARL9, FGFR1, HNRNPK, SV2A, PDE4B, NCAM1, RPL18, GSTO1, RPL36, RPL17, GRIN1, RASGRF1, ETS1, ARL6IP1, OASL, LAMA3, PANK2, RPL13, RPS10, UNC5A, CSNK1D, CD44, HSPD1, ENSA, CREB1, RPL7A, NANS, DAAM1, SPAG1, UBA2, USP25, ALMS1, ZNF195, ZNF432, PSMD1, TBCB, NF1, TBCA, ETF1, PIGF, FBH1, RPL37, LYPLA1, SEC16B, ACKR5, PLXNA2, PPARGC1A, EHBP1, ADAMTS5, TDP1, ARL3, GTF2H2, NTRK3, MAP6, RPS19, FNBP1, SERPINI1, MGLL, TARDBP, GUCY1A2, LRP1, PARP12, SLC25A1, TIAL1, CAMK2A, BTN2A2, PTBP1, SCAND1, PSMC2, GLRA1, CSE1L, AGGF1, TAF10, KCTD10, ACSL4, DMWD, MED9, BRD2, STX6, SLC16A3, RPL23A, ADAM22, KAT2B, MAN1A2, WHR1, SCP2, PEX3, LINS1, SLC30A5, TOB2, SYNCRIP, BDNF, FAT4, SPOCK3, IVNS1ABP, CPNE1, ANXA7, CDCA3, NAP1L1, RBX1, YTHDC1, NDUFB8, HNRNPH1, GRIA1, COQ7, VPS18, ATP5PO, FUT2, FLOT2, DENR, SSH2, RRAGA, BLVRB, U2AF1, CEACAM1, RPL26L1, BAZ2A, PARD3, PIAS2, CUL3, SGCB, NPTN, ADGRL1, UBR5, INSIG1, CREB3L2, PRDX5, GJA5, RIPK1, HIPK2, ST3GAL5, CLASP1, DOK1, MATR3, CALU, KCNJ14, SON, JUND, CSNK1G1, PCP4, FBXL7, WDR20, HINT1, PIK3CB, SMC4, HDAC6, CCAR1, PPP1CC, NUTF2, COL13A1, HNRNPA1, FUBP3, PRKCE, HAT1, GOLGA1, PATZ1, TTC9, ACTR5, PA2G4, EPB41L4B, CCDC47, AKT3, HIVEP3, TRIM8, ADD1, FEM1B, EPM2A, DHRS7, BZW2, FANCD2, ADAMTS9, HINT2, SKIC8, NARS1, PIP4K2A, NFAT5, KPNA2, MBNL2, PPIG, EFNA1, ZFX, TRIM38, PLAGL2, FOXO1, ACVR1B, ZMYND11, RAD21, GOLGA3, PHF20, CLIC6, MCOLN3, GSK3B, POLDIP3, BTG3, CAST, CACNB2, MYO6, NUDT3, FAIM2, GLS, CA1, CACNA1H, NLGN2, SCFD1, PARG, MIA2, CALM2, FAT3, MAST2, RNASE1, AHCY, DHRS4, NRXN2, SLC23A2, ATP5F1C, GRM1, KRAS, RPS21

Column: pone.0012770.s002.xls-Feuil3-Unnamed_1
Caption: 2- Signaling pathways; 3- Metabolism and protein synthesis; 4- Nuclear activity (Fig. 6 and **Table S2**)  Gene functional categorization(0.19 MB XLS)  Click here for additional data file
Genes (56): BLVRA, MYOCD, HINT2, ATXN3, IREB2, ABHD3, ADPRHL1, ARL9, MSN, LILRA5, VPS11, ZNF385A, MGST1, SNX18, DHRS7, PGAP1, UBR5, COL13A1, DENR, CALM2, OR10C1, PEX3, FANCD2, GOLGA3, FIS1, SPAG8, SEC16B, SBDS, THRA, IRAG1, ZAR1, WDR20, GOLGA1, MAN1A2, DGCR2, CA1, ACKR5, GLS, SETD2, HLA-DMA, UXS1, NCDN, PRDX5, ADRB1, WWOX, STRA6, TRIM38, ALMS1, MANEA, VPS18, SLC2A12, RAB11FIP1, TXN, SLC23A2, ARL3, UNC5A

Column: pone.0012770.s001.xls-Feuil1-Unnamed_1
Caption: off was set at p<0.01 (i.e. 1% of the expressed genes) (Fig. 2 and **Table S1**)  Genes sorted by anova(0.05 MB XLS)  Click here for additional data file
Genes (122): NDUFB8, TMC5, HINT2, NPAT, PTBP1, DMAC2L, RPS20, ARK2N, CSNK1G1, TARDBP, RAB5A, CLGN, TRIM8, SNX18, PDE4B, RALGPS2, SCAND1, LINS1, MYEF2, HNRNPH1, DHRS4, KAT2B, SGCB, NPTN, EPB41L4B, KDM6B, LSM2, HSPA4, THBD, ARL6IP1, PCGF5, ZDHHC11, ANXA1, GLS, CALU, MMUT, A2M, SPAG4, SVEP1, PSMA3, SERPINI1, HINT1, RBMS1, KLF2, RPS21, GOLGA2, MAN1A2, PLA2R1, ATG14, RPL36, RSF1, LYSET, CD79B, MAP2K1, PELI1, ASB8, INO80C, RPL19, SEC11A, RSAD2, GPR108, FUBP3, CACNA1H, KRAS, GABRG1, SBDS, SLC23A2, UXS1, ADAMTS9, GRM1, PSD3, HNRNPL, GJA5, KISS1R, MED9, SELENOH, ZMYM4, CAMK2A, KCTD10, GSK3B, RALBP1, SFPQ, RPS16, MYO6, NSFL1C, PGAP1, LRP1, DEXI, PAPPA, CCDC47, RBM25, ID4, UBQLN1, RBM39, KPNA2, ATXN3, UGGT2, DUT, DYRK1B, NAP1L1, STK10, PTAR1, ZBTB11, IGSF10, FAT3, RPS17, CUL3, RPL26L1, LRRFIP1, ZNF432, CSF2RA, STXBP1, SLC25A25, HAT1, STX6, EPM2A, INSIG1, AAR2, PEX3, FGFR1, EXOSC9, FGFR1OP2
